Paper: PMC8582637
Gene lists read by software from the paper's tables and supplementary files (Rummagene). Names were converted to human gene symbols, whatever the organism studied; row order is not kept.

Column: Table4.XLS-tele_lung-Genes; Table4.XLS-tele_adeno-Genes
Caption: Click here for additional data file
Genes (67): ARB2A, BCL11A, BRWD1, BTBD3, CACNA2D3, CELF4, CRB2, CTBP2, CYB561D1, DNMT3B, DPYD, EDEM3, EMP1, EXT1, FBXL17, FHIP1A, FHIT, FKBP1B, FREM1, GRM8, HELZ, HIVEP2, HMGA2, HTR4, IKZF4, ILF3, IPO8, KCNS1, LCORL, LMNB1, MED27, MFSD6, NGEF, NOVA1, NRXN1, NSG2, NTM, ONECUT1, PCDH15, PCDH17, PDSS2, PPP3R1, PRELID2, PRIMA1, PRMT6, RBL2, RGS12, RO60, RORA, SGIP1, SGSM2, SIL1, SLC2A2, SOX11, SOX5, SPACA9, SPMIP2, ST3GAL3, TANK, TCF4, TESC, TET2, TPM3, WWC1, ZBTB16, ZBTB20, ZNF804A

Column: Table4.XLS-tele_squa-Genes
Caption: Click here for additional data file
Genes (66): ARB2A, BCL11A, BRWD1, BTBD3, CACNA2D3, CELF4, CRB2, CTBP2, CYB561D1, DNMT3B, DPYD, EDEM3, EMP1, EXT1, FBXL17, FHIP1A, FHIT, FKBP1B, FREM1, GRM8, HELZ, HIVEP2, HMGA2, HTR4, IKZF4, ILF3, IPO8, KCNS1, LCORL, LMNB1, MED27, MFSD6, NGEF, NOVA1, NRXN1, NSG2, NTM, ONECUT1, PCDH15, PCDH17, PDSS2, PPP3R1, PRELID2, PRMT6, RBL2, RGS12, RO60, RORA, SGIP1, SGSM2, SIL1, SLC2A2, SOX11, SOX5, SPACA9, SPMIP2, ST3GAL3, TANK, TCF4, TESC, TET2, TPM3, WWC1, ZBTB16, ZBTB20, ZNF804A

Column: Table4.XLS-com_lung-nearest_gene; Table4.XLS-com_adeno-nearest_gene; Table4.XLS-com_squa-nearest_gene
Caption: Click here for additional data file
Genes (13): AKAP10, ANKK1, CACNA1I, CDH4, COX6A1, DENND1A, EXOC4, NTM, PTCH1, SEMA6D, SPMIP2, SYPL2, TSNARE1
